Source: Rummagene, which extracts columns of genes from supplementary tables. Genes are given as human symbols even where the study used another organism, and not in the table's order.

Genes (616): STRADB, TGFBR2, VRK3, IP6K1, STK32A, TSSK2, NME7, STK11, CLK1, DYRK3, PIK3CG, CSNK1A1, PIK3CB, ACVRL1, ROCK1, MPP4, CDK13, NUAK2, CSNK2A1, CLK2, TNK2, BMPR1A, CKMT2, DDR2, SLK, GRK5, SPHK1, PTK2, RIOK3, CAMK2A, NTRK2, SYK, RYK, PFKP, CDK6, NME8, PHKA1, PHKB, LYN, AMHR2, ARAF, CSNK1A1L, EIF2AK4, PRKACA, BMX, PRKCH, PDK1, STK25, NME6, IGF1R, ULK2, CSNK2A2, PRKAA1, NEK2, PAK4, AGK, MARK3, ADK, MAPK7, MAP3K13, RPS6KA2, HIPK2, DAPK3, STK24, DGKE, PRKACB, NME3, MAP3K14, TRPM6, EEF2K, RIOK2, ITPKB, ITK, GRK1, DMPK, ACVR2A, MASTL, PCK1, NEK11, IP6K3, RIPK4, FGR, GK, ERN2, FYN, EPHB2, HCK, CAMK1D, EIF2AK1, PDGFRL, GAK, CKB, CAMK1, MAP3K3, ERBB3, TYRO3, NEK7, STK17A, MPP1, MAST2, MARK4, RIOK1, GALK2, MAP3K7, CDKN1B, LRRK2, HK2, PANK4, MAPK14, MET, CSNK1G2, MAGI3, PRP4K, CAMK2B, DCK, MAP4K5, MARK2, CDC42BPA, NEK1, CLK4, STK33, PKN2, LCK, ULK1, LATS2, MAP3K8, TLK2, NUCKS1, GSK3A, STK31, STK3, DGKK, MAPK13, TRPM7, ITPKC, CDC42BPB, MAP3K2, PASK, PKLR, MAPK10, BUB1, TBK1, TK2, DOK1, DGKZ, TGFBR1, PIM2, MPP3, AAK1, AK1, CDK11B, CDK4, GLYCTK, MAP2K3, PLK2, AK7, N4BP2, CDC7, HASPIN, GNE, RPS6KB1, PKMYT1, SCYL1, MAP4K3, TWF1, TRIB1, DCLK1, GSK3B, CDK14, DGKD, EPHA5, GALK1, NRBP2, ERBB2, PRPS1, CMPK1, FGFR1, TAOK3, CDKL2, CDKN1A, CDC42BPG, STRADA, ALK, DGKH, MAP3K5, PRKD1, MARK1, RPS6KA4, MYO3B, COQ8B, GRK2, TEK, PAK1, EPHA1, PFKM, ITPKA, NME1, MELK, PRKG2, TXK, EPHB4, MAP2K1, EIF2AK3, MATK, CSNK1E, SGK2, CHUK, TESK1, CKM, MAPK8IP1, CDK5, IKBKB, CDK10, PI4KB, PINK1, MAP4K1, JAK3, UCKL1, MAP3K9, ULK4, TRIB3, MAK, MAP3K20, AKT2, SRPK3, DDR1, ZAP70, MKNK2, PIK3CD, ALPK3, NME2, NEK4, RIPK3, TSSK3, CERT1, AKT3, BRAF, IPMK, PRKACG, GRK6, PRKCE, SRMS, DTYMK, ERN1, RIPK2, STK36, RPS6KB2, PFKL, PIP4K2B, PGK1, TKFC, TRIB2, ALPK2, PALS1, CDK11A, PIK3R1, DGKG, BMPR2, EPHA3, IP6K2, TIE1, LMTK3, ANKK1, NLK, PMVK, PI4KA, TSKS, ALDH18A1, PAK3, JAK2, MUSK, CPNE3, CAMK4, MAPK4, STK16, INSRR, PNCK, RPS6KA1, CSNK1G1, FES, GRK3, ROCK2, BRSK2, PRKCD, TNIK, PRKCQ, ABL2, RPS6KC1, INSR, TYK2, CDADC1, SRC, SRPK1, KSR1, PTK2B, NAGK, EPHA7, PDIK1L, PRKG1, RFK, PICK1, FGFR4, GUK1, KIT, PIK3C2B, WHR1, TJP2, EPHA2, SMG1, RPS6KA6, RPS6KL1, PIK3R3, MAPK3, DYRK1A, CDKL3, CSNK1G3, RPS6KA3, STK35, ADCK5, STK4, WNK4, MAPK6, LMTK2, STK32C, PKM, GCK, ACVR1B, MAP3K6, HK3, ADCK1, TTK, DGKQ, GK2, CDK18, CLK3, MAPK11, CSF1R, CDK2, ATM, CSNK1D, NEK5, TNK1, TTBK2, PLK1, OSR1, PRKCB, YES1, TK1, NRK, PIK3R5, LIMK2, PI4K2B, PIK3C3, HKDC1, STK17B, ITPK1, AURKC, TTBK1, IKBKG, PRKAA2, TP53RK, STK32B, SPEG, GRK4, MAP3K11, MAGI1, SCYL3, CAMKK1, PRKX, TSSK6, AK5, PIP4K2A, PSKH2, MVK, CAMK2G, CDK16, ADCK2, KHK, UHMK1, MAP2K6, CHKA, PDK2, ROS1, CDK5R2, KDR, CDKL4, TGFBR3, PDK3, TPK1, BMP2K, TEC, MAP4K2, CSNK2B, PRKCI, PIK3C2A, AK2, MAP3K10, TRIO, RIPK1, CDK15, PRKCZ, MAP3K1, CDK8, STK38, PHKG2, FGFR2, NTRK3, ATR, FN3KRP, DYRK4, FLT3, CDK9, BTK, CIT, MPP2, AK3, EPHA6, CDKL1, STK39, LIMK1, SKAP1, PANK2, PIP5K1B, KSR2, NMRK2, TESK2, ACVR1C, PGK2, PRKCA, CDKL5, PRKRA, PXK, NTRK1, DGKB, CAMK1G, RAF1, XYLB, PIKFYVE, ERBB4, CRIM1, EPHB6, CDK5R1, EPHB3, NEK6, PANK1, PDGFRB, MYLK2, PLK4, MAST4, PANK3, RPS6KA5, DGKI, FRK, PAK2, FCSK, PIP5K1A, MAP3K12, CAMKK2, MAP4K4, IKBKE, PNKP, MINK1, PBK, NEK9, MAPK15, CRKL, ACVR1, DAPK2, SGK1, PIK3CA, SGK3, JAK1, PIK3R4, MAPK1, BLK, BCR, PDPK1, RET, FN3K, MYLK, CERK, DGUOK, PCK2, MAPK8, ACVR2B, MERTK, NEK8, LMTK1, PIK3C2G, AXL, NME5, TLK1, PIP4K2C, MAP3K4, PSKH1, CILK1, SPHK2, PKN3, IRAK3, PTK6, CHKB, MYO3A, SRPK2, LRRK1, FASTK, MTOR, MKNK1, WEE1, MAPK12, ABL1, PRPS2, PRKD2, PRKAR1A, PAK6, WNK3, PDXK, MAP2K2, PRKAR1B, PI4K2A, MAPKAPK2, FLT1, CHEK2, CASK, NEK3, EGFR, PIM3, COASY, ROR1, MOS, RBKS, IRAK1, GRK7, FGFR3, NRBP1, PRKCG, TWF2, PHKG1, SIK2, LTK, EPHA4, ROR2, PHKA2, MAP2K4, DGKA, LATS1, SNRK, ADPGK, MAPKAPK3, DYRK1B, PRKD3, PDK4, ELP1, HUNK, FER, PAK5, EPHA8, PIP5K1C, MAST3, CAMK2D, PIK3R2, PRKAR2B, HIPK3, STK38L, CDK20, WNK2, UCK1, BUB1B, PRKAR2A, MAPK9, AKT1, TNNI3K, AURKB, STK10, PDGFRA, NUAK1, WNK1, BMPR1B, HIPK1, DAPK1, MAPKAPK5, ILK, CNKSR3, TEX14, EPHB1, CDK12, MST1R, MAP2K5, CSK, PKN1, PIM1, MAP2K7, PRKDC, HIPK4, STYK1, EIF2AK2, SBK1, DYRK2, IRAK4, FLT4, AURKA, ETNK1, CDK3, VRK2, CDK7, SHPK, PLK3, PRPS1L1, NME4, PTK7, HK1, IRAK2, VRK1, CHEK1, BCKDK, CDK17, PIP5KL1
Column: 41467_2024_54788_MOESM4_ESM.xlsx-Supplementary_Fig_1-Unnamed_9

Paper: PMC11614886
